Source: Rummagene, which extracts columns of genes from supplementary tables. Genes are given as human symbols even where the study used another organism, and not in the table's order.

Genes (276): SOS1 SHLD2 B4GALT5 SLC30A5 TC2N POLR3A SIK3 PLCD4 LSM14A LDB2 COMMD2 ACSM3 ZNF678 RDH11 SNTA1 SCO2 CIAO2B SLC35A2 KLHL6 CCDC88C TNRC6C TMEM134 GRIPAP1 TRIP11 OTUB1 NAAA PFKFB2 FAM216A NEUROG1 NKTR ABCG1 TSSK3 KDSR NUP43 CPSF2 C11orf71 MAT2A CPLANE1 GCOM1 CEP57 TUBA8 P2RX7 PCARE MRPS6 PIP4K2A ALG14 GATC TENT5B USP30 ABHD16A MYO9B HAND2 ZBTB35 WASL KLHDC8B PHF6 PGAP1 NIN ECHDC1 NEMP1 RARB ACOXL RHOH RNASE3 SCOC CPNE9 SSX2IP TM4SF4 TMEM250 PPIL2 TUG1 ARHGAP25 SUN1 C6orf62 ING4 SGPP1 C19orf12 FBXL5 PPP1R2 DONSON SNX6 GATA4 MON1B UBXN10 MBP CNOT6 ADH1C PHACTR4 AURKAIP1 LAMP2 C8orf33 NAA30 HIPK2 NAF1 RUFY3 H3C6 RNF135 MED26 RB1 C1QTNF6 GLB1 RTCB CRACD PI4K2A OR2H1 ARHGAP23 RFC2 MUC4 DYRK1B TNRC6A SPATA6L SETX SSTR2 CEACAM21 LONP2 SMG7 DHX33 ZFP3 PLBD1 FAM20B SLC12A2 VSTM1 FNIP2 SERPINE1 CCDC117 KCNMB4 WWP2 CDK17 ABCB11 CDC42BPA CAAP1 AKNA AAMP FBF1 ERVV-1 KDM6A CXorf38 CRLF2 UPF3B KHSRP OSBPL7 DDHD1 DAOA POF1B KHDC4 GRIN2A FCRL2 ARMCX5 FAM185A SPTLC2 RPS21 FKBP8 KCNK17 HTR7 MAP7 GADD45GIP1 CKAP4 TDO2 CPT1A PRPF6 IKBIP TTC38 SUMF1 CIAPIN1 SETDB2 LRWD1 MRPS15 HPX SH3GLB2 PSMC5 XPO5 MRPL23 NEDD1 AMFR ISG20L2 SLC5A3 BCAP31 CD2AP FGD2 SAP30L PDCD7 UBR4 TREM1 CAPN9 AK8 MUC7 NOSIP MAP1B PSPH RAB31 TMEM144 MED14 RPTOR B3GALT6 M1AP IQCB1 WDR48 NDUFA5 SLC4A8 INSIG2 XKRX ENPP4 ENPP2 IFIT5 PDLIM5 SCARF2 ERC1 JARID2 PDSS2 RPRD1A EXTL3 CSMD2 MTRF1L ADIPOR2 SYNJ2BP MRPL43 SASS6 STX8 DSCAM IQGAP1 CEP70 C11orf24 HP1BP3 PDPR MRPS26 CRCP HGF REDIC1 SEC16B POGZ TMEM132A CCNB2 LPAR3 CFD ELANE BRD3 CNDP2 BLZF1 SETD9 ACTR6 PDE4D TRPV3 EIF2AK4 LGALS8 LMF1 CCDC82 PDHA1 ZFTA TRIM9 CARD10 TSPAN2 PON1 THAP2 AKT3 CCNJ SF1 PDE6D IDH3B GPR137 SASH1 XPA INSR HSPA12B AGO4 TBC1D24 EQTN MAST4 SDK2 PARD6B KRT84 SNAP23 SPTAN1 L1TD1 ADCYAP1 ZMYND19 AK2
Column: HICKS_Supplementary_Table_A.txt--Combines_analysis_of_Whites_and_Hispanics_VS_Asians_or_VS_Blacks; HICKS_Supplementary_Table_B.txt--Unnamed_1; HICKS_Supplementary_Table_C.txt--Unnamed_1
Caption: estimates of P-values including the FDR for all the 300 genes are presented in **Table A**  (Supplementary) Estimates of P-values and FDR obtained from comparing gene expression between and among populations for the 300 most highly significantly differentially expressed genes

Genes (277): CKAP4 SNAP23 MON1B CD2AP MRPL23 PIP4K2A CIAPIN1 PARD6B ARHGAP25 CRLF2 CAPN9 FBF1 TMEM132A ERC1 GLB1 AKNA NAAA USP30 C11orf71 DSCAM LSM14A TUG1 C1QTNF6 GATA4 AAMP STX8 M1AP XPO5 ADCYAP1 DONSON ARMCX5 PDE6D CCNB2 MED14 AMFR MTRF1L SERPINE1 TMEM250 SETD9 ADIPOR2 EIF2AK4 NIN MRPS15 TREM1 LONP2 RHOH TSSK3 COMMD2 H3C6 TENT5B FNIP2 VSTM1 HAND2 WASL KCNK17 GRIPAP1 RPTOR CAAP1 CPT1A OR2H1 ADH1C ZFP3 CRACD SUN1 IKBIP PGAP1 PLBD1 CEP70 ARHGAP23 SPTAN1 HPX MYO9B PDHA1 SIK3 TNRC6A AK2 PSMC5 GPR137 POF1B SOS1 CFD FGD2 SPTLC2 FBXL5 SMG7 INSR ERVV-1 ACOXL OTUB1 PDE4D UBXN10 MBP KCNMB4 DHX33 JARID2 KDSR MAP1B P2RX7 ALG14 ECHDC1 ABCB11 EXTL3 ACTR6 DDHD1 XKRX POGZ LGALS8 TMEM144 PCARE BLZF1 TNRC6C NAA30 CPSF2 MRPL43 NEMP1 HSPA12B MRPS6 ACSM3 PHF6 EQTN THAP2 PDLIM5 SCARF2 AURKAIP1 SF1 B4GALT5 SSX2IP TUBA8 SUMF1 MUC7 SGPP1 TRIM9 TRIP11 CEACAM21 UBR4 CNDP2 NAF1 KLHDC8B CARD10 FAM20B KLHL6 PDCD7 RB1 CCDC82 GRIN2A ZBTB35 CIAO2B LOC728392 BRD3 C11orf24 UPF3B HGF CCDC117 KHDC4 POLR3A NKTR PDPR FKBP8 IFIT5 CEP57 RUFY3 SLC12A2 C6orf62 OSBPL7 DYRK1B MAST4 C19orf12 CNOT6 LDB2 TTC38 XPA AKT3 MAP7 RTCB SETDB2 PDSS2 GATC SCOC SCO2 PON1 PSPH ING4 NEDD1 CDC42BPA AK8 AGO4 TBC1D24 FCRL2 GCOM1 NDUFA5 RNF135 CCDC88C IQGAP1 WWP2 TRPV3 RAB31 SSTR2 RDH11 SAP30L KHSRP RFC2 WDR48 KRT84 ZMYND19 RNASE3 HP1BP3 LRWD1 BCAP31 SLC35A2 PI4K2A SLC5A3 SNX6 CSMD2 ISG20L2 TSPAN2 CPNE9 SLC4A8 HIPK2 ENPP4 PRPF6 RPRD1A RARB SLC30A5 MAT2A FAM216A TDO2 L1TD1 MUC4 RPS21 ZFTA NUP43 TC2N CDK17 SHLD2 SH3GLB2 PPP1R2 FAM185A MRPS26 B3GALT6 INSIG2 C8orf33 CXorf38 ZNF678 KDM6A GADD45GIP1 NEUROG1 SDK2 SEC16B ABHD16A CCNJ DAOA PLCD4 HTR7 CRCP SPATA6L ABCG1 ENPP2 SASS6 MED26 SYNJ2BP SASH1 PFKFB2 PPIL2 ELANE PHACTR4 LMF1 REDIC1 SETX IQCB1 TMEM134 TM4SF4 CPLANE1 LAMP2 SNTA1 LPAR3 IDH3B NOSIP
Column: HICKS_Supplementary_Table_A.txt--Unnamed_28

Paper: PMC3762614
